Gene lists read by software from the paper's tables and supplementary files (Rummagene). Names were converted to human gene symbols, whatever the organism studied; row order is not kept.

Genes (62): BCKDK BLNK CCDC167 CD209 CD79A CFI CGREF1 CHEK2 CMTM7 COL14A1 COMP CPXM1 CTHRC1 CYBA CYBC1 CYP1B1 DIRAS1 E2F3 EIF4EBP1 FAM20C FBXO41 FKBP11 FNDC4 GREM1 HIF1A KCND3 LY96 MCTS1 MCUB MGAT2 MSI2 MTHFD2 NANS NEK6 NME1 NOPCHAP1 PNOC PRDX4 PSAT1 PYCR1 RELT SDSL SEC24D SERPINF1 SHMT2 SLC17A9 SLC7A5 SPAG4 SPCS3 SRM SRPRB SSR4 STARD5 STEAP1 SYK TAF10 THBS2 TIMP1 TNFSF13B TRIM27 TTYH3 VWCE
Column: 41598_2020_60228_MOESM4_ESM.xlsx-module_3-Gene_Symbol
Caption: membership can be computed as the correlation between its expression profile and the module eigengene1**3**  Supplementary Table 3

Genes (61): ARHGAP22 BCAT1 BCKDK BLM BLNK CENPW CFI CHEK2 CHRDL2 CPXM1 CYBA CYBC1 CYP1B1 DIRAS1 E2F3 EIF4EBP1 FAM20C FBXO41 FKBP11 FNDC4 GREM1 HIF1A HSPA4 IFI16 IL13RA2 KCND3 KCNN4 LY96 MCTS1 MCUB MGAT2 MSI2 MTHFD2 NANS NEK6 NME1 NOPCHAP1 NUDT22 PRDX4 PSAT1 PYCR1 QPRT RPLP0 RUNX1 SDSL SEC24D SEL1L3 SERPINF1 SHMT2 SLC17A9 SLC7A5 SPCS3 SRM SSR4 STEAP1 SYK TAF10 TIMP1 TRIM27 UCHL3 UXT
Column: 41598_2020_60228_MOESM5_ESM.xlsx-switch_GSE47460-hgnc_symbol
Caption: network all resulting in gene up-regulation in COPD cases (Fig. 5a and Supplementary Table **4**)  Supplementary Table 4

Genes (55): ALDH18A1 ARB2A ARFGEF2 CD24 CD8A CHAMP1 CLPX COPB1 CTCF DAP3 EIPR1 ELMO1 EPRS1 EXOSC7 FAM81A FBXL5 FEM1B GEMIN5 GGNBP2 GORASP2 GYG1 HADH HSD11B1 HSP90AA1 INTS12 IRAK4 MANF MRPS27 MRPS30 NAV3 NHLRC2 PDE3B PPAT PSMC2 PTDSS1 RAD50 RAPGEF6 SAP130 SELL SLC46A3 SMARCC1 SPP1 SRP19 SSR4 STEAP2 TBC1D15 THAP12 TOX3 TRIP11 TUFM WDR12 YPEL5 ZNF143 ZNF207 ZNF597
Column: 41598_2020_60228_MOESM5_ESM.xlsx-switch_GSE76925-hgnc_symbol
Caption: network all resulting in gene up-regulation in COPD cases (Fig. 5a and Supplementary Table **4**)  Supplementary Table 4

Genes (29): BCAT1 BLM BLNK CFI CHEK2 CYBA CYP1B1 E2F3 EIF4EBP1 HIF1A HSPA4 IL13RA2 KCNN4 LY96 MGAT2 MSI2 NANS NME1 PSAT1 QPRT RPLP0 RUNX1 SERPINF1 SHMT2 SPCS3 SRM STEAP1 SYK TAF10
Column: 41598_2020_60228_MOESM5_ESM.xlsx-KEGG_switch_GSE47460-switch_genes
Caption: network all resulting in gene up-regulation in COPD cases (Fig. 5a and Supplementary Table **4**)  Supplementary Table 4

Genes (14): BCAT1 BLM BLNK CYBA CYP1B1 E2F3 EIF4EBP1 HIF1A HSPA4 LY96 NME1 SPCS3 STEAP1 SYK
Column: 41598_2020_60228_MOESM5_ESM.xlsx-common_KEGG_two_dataset-switch_GSE47460
Caption: network all resulting in gene up-regulation in COPD cases (Fig. 5a and Supplementary Table **4**)  Supplementary Table 4

Genes (15): ALDH18A1 CD8A GEMIN5 HADH HSD11B1 HSP90AA1 IRAK4 PDE3B RAD50 RAPGEF6 SMARCC1 SPP1 SRP19 STEAP2 TBC1D15
Column: 41598_2020_60228_MOESM5_ESM.xlsx-common_KEGG_two_dataset-switch_GSE76925
Caption: network all resulting in gene up-regulation in COPD cases (Fig. 5a and Supplementary Table **4**)  Supplementary Table 4

Genes (1930): A1BG A4GALT ABCA4 ABCC6 ABHD6 ABL1 ABR ACAP1 ACAP3 ACBD4 ACE ACKR4 ACOX1 ACR ACSF2 ACTL6B ACTN4 ACVR2A ACVRL1 ADA2 ADAM28 ADAM8 ADAMTS13 ADAMTS14 ADAMTSL3 ADCY8 ADGRB3 ADGRE2 ADGRE5 ADGRG6 ADGRL2 ADH4 ADIPOR2 ADIRF ADRA2A ADRB1 ADRB2 AFAP1L1 AFF2 AFF3 AGAP1 AGAP3 AGER AGRN AGTR1 AHNAK AIM2 AJAP1 AJUBA AK1 AKAP11 AKT3 ALCAM ALDH3A2 ALDH3B1 ALDH7A1 ALDOA ALG1 ALS2CL AMDHD2 AMOTL2 AMPD2 ANGPTL1 ANK3 ANKRD11 ANKRD27 ANKRD29 ANKRD46 ANKS1A ANO1 ANXA1 ANXA3 ANXA4 AOAH AP1M2 AP1S3 AP3M2 AP4M1 APBB1IP APC APLP2 APOBEC3C APOBEC3F APP AQP1 AQP4 AQP9 AR ARAP2 ARAP3 ARF5 ARHGAP15 ARHGAP21 ARHGAP22 ARHGAP31 ARHGAP35 ARHGAP44 ARHGAP9 ARHGEF10 ARHGEF12 ARHGEF16 ARHGEF2 ARHGEF26 ARHGEF3 ARHGEF35 ARHGEF4 ARHGEF40 ARHGEF5 ARHGEF9 ARIH1 ARL13B ARL6 ARL6IP1 ARL8A ARMC10 ARMC6 ARMC7 ARRB2 ARRDC5 ARSD AS3MT ASGR2 ASH2L ASIC4 ASPNAT ASTN1 ATG3 ATG4C ATG4D ATOH8 ATP10D ATP11C ATP13A4 ATP1A1 ATP1B1 ATP2B4 ATP6V0B ATP6V0E1 ATP7B ATP8B4 ATXN2 ATXN7L1 AVPR2 B3GNT7 B4GALT4 B9D2 BAG1 BAIAP2 BASP1 BBS5 BBS9 BCAS3 BCAT1 BCKDK BCL2 BCL2A1 BCL2L11 BCL2L2 BDKRB1 BEND7 BEX1 BEX3 BFAR BFSP1 BHLHE22 BICD2 BID BLK BLM BLNK BMF BMP6 BNC1 BNIP2 BNIP3 BNIPL BPIFB2 BRD2 BRD3 BRI3 BRICD5 BRINP1 BRME1 BRPF1 BRWD1 BSDC1 BSN BSPRY BST1 BST2 BTBD3 BTBD6 BTBD9 BTC BTNL9 BUB3 BUD13 C10orf67 C11orf52 C19orf33 C1QTNF2 C1QTNF5 C1R C1S C1orf115 C1orf116 C1orf198 C1orf210 C1orf35 C3 C3orf52 C6orf136 C8orf58 CA2 CA3 CA4 CA5A CA5B CAB39L CABCOCO1 CACNA1D CACNA2D2 CACNA2D3 CACNG4 CAD CADM1 CALCR CAMSAP2 CAPN2 CAPZA1 CASZ1 CAT CAV1 CAV2 CAVIN1 CAVIN2 CBFB CBLN4 CCBE1 CCDC149 CCDC167 CCDC28A CCDC6 CCDC85A CCDC88B CCDC9B CCK CCL11 CCL13 CCL19 CCL24 CCL8 CCM2 CCNB3 CCR10 CCR7 CD151 CD164 CD19 CD209 CD27 CD33 CD37 CD4 CD48 CD55 CD69 CD70 CD79A CD8A CD8B CD96 CD99L2 CDA CDC14A CDC23 CDC42BPA CDC42BPB CDC42BPG CDCA7 CDCA7L CDH1 CDH13 CDH16 CDH19 CDH22 CDH4 CDH5 CDHR3 CDK13 CDK14 CDKL1 CDKN2A CEL CENATAC CENPO CENPW CEP170B CEP83 CEP85L CERS2 CES2 CFAP107 CFAP20 CFAP36 CFB CFI CFLAR CGN CGNL1 CGREF1 CHCHD2 CHCHD4 CHCHD6 CHEK2 CHI3L1 CHKA CHRDL2 CHRM2 CHRM3 CHST1 CHST10 CHST15 CIMAP1C CISD2 CIT CKLF CLC CLCN2 CLDN18 CLDN3 CLDN4 CLDN7 CLEC10A CLEC11A CLEC14A CLEC3B CLEC4A CLEC4D CLEC4G CLEC5A CLEC7A CLIC3 CLIC5 CLN6 CLTA CMAS CMTM7 CMTM8 CNFN CNKSR1 CNNM3 CNNM4 CNPY3 CNTN6 COBL COG1 COG7 COL10A1 COL11A1 COL11A2 COL12A1 COL14A1 COL4A2 COL4A3 COL4A4 COMP COMTD1 COPS8 COQ6 COQ7 COQ9 CORO1A CORO1B COTL1 COX4I2 COXFA4L3 CPED1 CPNE2 CPNE5 CPNE7 CPSF4 CPXM1 CPZ CR1 CRACDL CRACR2B CRADD CREB3L1 CRELD1 CRELD2 CRIP1 CRIP2 CRLF1 CSDC2 CSK CSNK1E CSNK2A1 CSTPP1 CTBP2 CTDSP2 CTDSPL CTF1 CTHRC1 CTNNA1 CTNNBIP1 CTNND1 CTNND2 CTSC CTSK CTSS CTTN CTTNBP2NL CTXN1 CUX1 CWC15 CWC25 CXCL12 CXCL13 CYB561 CYB561A3 CYBA CYBB CYBC1 CYCS CYGB CYP1B1 CYP2A7 CYP3A5 CYP3A7 CYP4B1 CYP4Z1 CYRIB CYSLTR1 CYSTM1 CYTH2 DAAM1 DAAM2 DAB2 DACH1 DAG1 DAPK2 DAPK3 DCAF7 DCC DCLRE1B DCP1A DCTPP1 DDAH1 DDAH2 DDHD2 DDX23 DENND2A DENND2B DENND3 DENND6A DERA DERL2 DERL3 DGAT2 DGCR2 DHRS12 DHRS2 DHRS7B DIAPH2 DIDO1 DIP2C DIPK1B DIRAS1 DIS3L2 DISC1 DISP1 DLGAP4 DLL4 DMAC2 DMAP1 DMTN DNAJB9 DNALI1 DOCK10 DOCK3 DOCK4 DOCK9 DOK3 DOK6 DOK7 DPEP1 DPYS DPYSL2 DPYSL3 DRAM2 DRC4 DSEL DSG1 DSTYK DTX1 DUOX1 DUSP2 DUSP23 DUSP3 DUSP6 DYM DYNC1H1 DYNC2I2 E2F3 E4F1 EAF2 EBLN2 ECEL1 ECI1 EDA EDN1 EDNRB EEF1B2 EEPD1 EFCC1 EFNA1 EFNB1 EGFLAM EHD2 EIF2AK2 EIF3F EIF3K EIF3L EIF3M EIF4A1 EIF4B EIF4EBP1 ELOF1 EML1 EML2 EMP2 EMX1 ENHO ENKD1 ENTREP1 ENTREP3 EPAS1 EPB41L2 EPB41L4B EPB41L5 EPCAM EPHX3 EPN2 EPOR EPPK1 EPS8L2 ERBB2 ERBB3 ERCC6L2 ERG28 ERGIC3 ERI1 ERMP1 ERRFI1 ESAM ESRP1 ESRP2 ESS2 ESYT3 ETFB ETNK2 ETV5 EVA1A EVX1 EXOC2 EXOC3L1 EXOC7 EXOSC10 EXOSC5 EXOSC9 EXPH5 EXT2 EZR F13A1 FAM107A FAM124B FAM131A FAM131C FAM135A FAM161B FAM167A FAM174B FAM178B FAM184A FAM20C FANCC FAP FARP1 FARS2 FARSA FASTK FAXDC2 FBLN2 FBP2 FBXL2 FBXL6 FBXO21 FBXO22 FBXO25 FBXO41 FBXO7 FBXO8 FBXW2 FCAR FCER1G FCGR2A FCGR2B FCMR FCN1 FCRL2 FCRL5 FCRLA FEM1A FFAR2 FGD5 FGF12 FGF7 FGG FGL2 FHL2 FIBIN FILIP1 FILIP1L FKBP11 FKBP1B FKBP4 FLT4 FNDC4 FOLR1 FOLR2 FOLR3 FOXA2 FOXD4 FOXF1 FOXF2 FOXN3 FOXP1 FOXP2 FRMD1 FRY FRYL FRZB FSTL4 FTHL17 FUBP1 FUT6 FXYD4 FXYD5 FYB1 FZD5 FZD6 FZD8 G0S2 GAB1 GABARAP GALNT14 GALNT18 GALNT5 GAPT GAPVD1 GAS2 GAS2L2 GATD1 GBA3 GBGT1 GCA GCN1 GDF6 GDPD3 GEMIN5 GFOD2 GGN GGT6 GGT7 GHR GIGYF2 GIMAP6 GIMAP8 GKAP1 GKN2 GLIPR1 GLIS1 GLUD1 GLUD2 GMEB1 GMPPB GMPR GNA11 GNAI2 GNB1 GNB3 GNG11 GOLGB1 GPC4 GPD1L GPIHBP1 GPKOW GPM6A GPM6B GPR107 GPR158 GPR18 GPR183 GPR39 GPR65 GPR84 GPRC5A GPX1 GRAMD2A GREM1 GREM2 GRHL2 GRIA1 GRK2 GRK5 GRM8 GSK3B GSTK1 GSTP1 GTF2IRD2 GUCY1A2 GYPC GYPE H2AZ1 H3-3B H4C3 HACD1 HAPLN1 HAPLN3 HARS2 HCFC2 HCLS1 HDAC6 HECW2 HERC2 HERPUD2 HGF HID1 HIF1A HIGD1B HIP1 HIP1R HIRIP3 HLA-DMB HLA-E HLA-F HNF1B HNRNPA1 HOMER1 HOMER3 HOPX HOXB5 HOXC11 HOXC4 HOXC6 HOXC8 HOXC9 HPCAL1 HPGD HPS5 HPS6 HPSE HRC HS3ST2 HSBP1 HSD17B14 HSD17B6 HSF1 HSPA4 HSPB3 HTR2B HTR3D HTT IBA57 ICAM2 ICAM3 ICOS IDH2 IER5L IFI16 IFI27 IFITM1 IFNGR1 IFT140 IFT57 IGDCC4 IGF1 IGF1R IGF2BP2 IGFALS IGFLR1 IGLL1 IGSF6 IKBKE IL11 IL13RA2 IL16 IL17RE IL1B IL1RN IL20RA IL22RA1 IL23A IMPDH2 INF2 ING4 INO80 INPP1 INPP5A INSL3 INSYN1 INTS3 IQCJ-SCHIP1 IQCN IQGAP2 IQSEC2 IRAG2 IRF2BP2 IRF6 IRX1 ISLR2 ITFG2 ITGA10 ITGA3 ITGB2 ITLN2 ITM2A ITPR3 ITPRID2 ITSN2 JADE1 JCHAIN JDP2 JPH1 JPH2 JPH3 JSRP1 JTB JUP KANK2 KANK3 KAT5 KCNAB2 KCND3 KCNH3 KCNK15 KCNK17 KCNK2 KCNMB4 KCNN2 KCNN4 KCNQ2 KCNS2 KCNS3 KCTD2 KCTD3 KCTD4 KCTD9 KDELR2 KDF1 KDR KHDRBS2 KIAA0232 KIAA0319L KIAA0408 KIAA0753 KIAA1191 KIAA1217 KIAA1328 KIAA2013 KIDINS220 KIF12 KIF13B KIF17 KIF1B KIF26B KIF9 KIFBP KIFC3 KIRREL2 KLC3 KLC4 KLF13 KLF16 KLF6 KLF7 KLHL27 KLHL35 KMO KRABD4 KRT19 KRT4 KRT7 KRT8 KRT81 KRT83 KRTAP2-4 L3MBTL4 LAMA3 LAMA5 LAMB2 LAMB3 LAMC2 LAMP1 LAPTM4A LAS1L LAT2 LBHD1 LCAT LCE1A LCE1C LDB2 LDHB LEAP2 LEPR LFNG LGR5 LIF LILRA1 LIMCH1 LIMD1 LIME1 LIPH LLGL2 LMAN2L LMCD1 LMNA LMO7 LMTK1 LNX1 LNX2 LONRF2 LOXL1 LOXL3 LPCAT3 LPIN2 LPIN3 LRATD1 LRCH2 LRP1 LRP4 LRP5 LRRC1 LRRC25 LRRC36 LRRFIP2 LRRN2 LRRN3 LRRTM2 LRRTM4 LSM10 LTB LTB4R LUM LY96 LYPD6 LYSMD4 MADCAM1 MAGEE1 MAGI1 MAL2 MAN1A1 MAN2A1 MAN2B1 MAOA MAP1S MAP2K6 MAP3K3 MAP3K6 MAP4K2 MAPRE2 MARCHF1 MATN3 MAU2 MBD4 MBOAT2 MBOAT7 MCM3 MCOLN3 MCTP1 MCTS1 MCU MCUB MDC1 MDM2 MEAF6 MEAK7 MED1 MED13L MEI1 MEIS1 MEMO1 METTL23 MEX3D MFAP2 MFN2 MFSD6 MGAT2 MGLL MIDEAS MIEF2 MINDY2 MIPOL1 MISP MKNK2 MKRN1 MMD MMEL1 MMP1 MMP11 MMP17 MMP23B MNDA MOB1A MOK MOXD1 MPEG1 MPI MPP3 MPPE1 MR1 MRAP MROH5 MRPL2 MRPL23 MRPL49 MS4A1 MS4A2 MS4A4A MS4A6A MSC MSI2 MSRB1 MST1R MT3 MTARC2 MTHFD1L MTHFD2 MTURN MUC15 MUS81 MVB12B MXD1 MYADM MYL12A MYL12B MYO1C MYO1F MYO5B MYO9A MYO9B MYOZ3 MYZAP MZB1 N4BP1 NAA10 NAA20 NABP1 NAMPT NANS NCAPD2 NCAPH2 NCBP2 NCF1 NCF2 NCF4 NCKAP5 NCOA1 NCOA3 NCOA5 NCOA6 NCOR1 NCOR2 NDEL1 NDNF NDRG1 NDRG4 NDST1 NDUFA11 NDUFA3 NEBL NECTIN3 NEDD4L NEDD9 NEK6 NEK8 NEO1 NFE2 NFE2L1 NHERF1 NIBAN2 NICN1 NINJ1 NINJ2 NIPA2 NKD1 NKX2-1 NKX2-3 NLE1 NME1 NME2 NMT1 NNMT NOPCHAP1 NOS1AP NOS2 NOSTRIN NOTCH4 NPAS1 NPB NPEPL1 NPFF NPHP1 NPL NPNT NPR1 NPR3 NR0B2 NR1D1 NR2C2 NR2E3 NR3C2 NRBP2 NSD1 NSD3 NSFL1C NSG1 NSG2 NSMCE4A NTF4 NTN4 NTNG1 NUDT22 NUMA1 NUMB NUP50 NUS1 NXF3 NXPH3 NYX OAF OBSCN OCLN OGDH OGFR OGFRL1 OLFML2A OMP OPCML OPHN1 OR10H2 OR52K2 OR6A2 OSGIN2 OSM OTOF OTULINL OXT P2RX1 P2RY1 P2RY2 P2RY6 P3H2 P4HA2 PABPC3 PACSIN2 PADI2 PAG1 PALMD PALS1 PAMR1 PAPPA PAPSS2 PAQR8 PARD3 PARD6B PARVG PATJ PAWR PCBP3 PCBP4 PCDH10 PCDH11Y PCDH12 PCDHB5 PCDHGA12 PCDHGA2 PCDHGA3 PCDHGB4 PCNA PCSK1N PCYOX1 PCYT1B PDCD4 PDCD7 PDCL3 PDE1A PDE1C PDE6A PDE8B PDGFB PDGFC PDK1 PDZD2 PEBP4 PECAM1 PEF1 PEG10 PERP PFKFB2 PGAP2 PGAP3 PGM1 PGM2 PHACTR2 PHF10 PHLDB1 PHLPP1 PHOSPHO2 PHPT1 PHRF1 PIAS1 PICK1 PIGQ PIK3CD PIK3R6 PIM2 PIP4K2A PIP5K1B PITPNM2 PITX3 PKDCC PKP3 PLA2G1B PLA2G2A PLA2G6 PLA2G7 PLAGL1 PLAU PLCB1 PLCE1 PLEK PLEKHA1 PLLP PLPBP PLTP PLXNA2 PLXNB1 PNMT PNOC PNPO PODN PODNL1 POGK POGZ POLA1 POLE4 POMT2 POPDC1 POU2AF1 POU2F2 POU5F1 PPARGC1A PPFIA1 PPFIBP1 PPHLN1 PPIF PPL PPM1A PPM1D PPM1F PPM1M PPP1R12C PPP1R14B PPP1R9A PPP2CB PPP2R5A PPP2R5B PRDM4 PRDM5 PRDX4 PREB PRELID1 PRICKLE2 PRKAB1 PRKCZ PRKG1 PROK2 PROP1 PROSER2 PROSER3 PRPH PRPSAP1 PRPSAP2 PRR13 PRR14 PRRG2 PRRG4 PRRT1 PRRX1 PRSS35 PRSS8 PRX PRXL2A PSAT1 PSEN2 PSMD3 PTGES PTGR3 PTGS1 PTK2 PTK2B PTPDC1 PTPN14 PTPN2 PTPN21 PTPN22 PTPN6 PTPN7 PTPRB PTPRCAP PTPRF PTPRM PTTG1IP PTX3 PUDP PUSL1 PWWP2B PXDC1 PXN PYCARD PYCR1 PYGL QPCT QPRT QRICH2 RAB17 RAB25 RAB2A RAB33A RAB3IL1 RAB3IP RAB40B RAB5B RAB5IF RAC2 RADIL RAI2 RALA RALGAPA1 RALGPS1 RANBP10 RANBP17 RAPGEF4 RAPGEF5 RARRES1 RASSF7 RBM17 RBM22 RBM7 RBMS3 RBP2 RC3H1 RCN2 RCN3 RDH10 RDH13 REEP5 RELT REPS2 RERG RET REXO1 RFX2 RGCC RGL4 RGMB RGP1 RGS19 RGS9 RGS9BP RHOA RHOBTB1 RHOBTB2 RHOF RHOH RHOQ RILPL1 RIMKLA RIN2 RING1 RIPK4 RIPPLY3 RMDN1 RNASE2 RNASE3 RNASE6 RNASET2 RNF144B RNF146 RNF151 RNF19A ROBO2 ROBO4 ROR1 RORA RORC RP9 RPH3AL RPL13A RPL15 RPL17 RPL18 RPL18A RPL29 RPL5 RPLP0 RPP38 RPP40 RPS10 RPS19 RPS6KA2 RRAS RS1 RSAD1 RTKN2 RTL10 RUBCNL RUNX1 RXFP1 S100A10 S100A3 S100A4 S100A6 S100A8 S100A9 S1PR1 SAA1 SACK1E SALL2 SAMD11 SAMSN1 SART3 SASH1 SASH3 SBSPON SCAI SCD5 SCEL SCN1B SCN4B SCNN1A SCNN1B SDC4 SDSL SEC14L4 SEC22B SEC24D SEL1L SEL1L3 SELENBP1 SELENOW SELL SEMA3B SEMA3D SEMA4G SEMA5A SEMA6A SEMA6C SENP5 SERINC3 SERPINA3 SERPINB6 SERPINE2 SERPINF1 SERTM1 SESN1 SESN2 SESTD1 SETD4 SFTA2 SGIP1 SGMS2 SH2B2 SH2B3 SH2D3A SH2D4A SH3BGRL3 SH3BP4 SH3BP5L SH3GL2 SH3GL3 SH3RF1 SHANK2 SHARPIN SHC3 SHMT2 SHROOM2 SHROOM3 SHROOM4 SIGMAR1 SIMC1 SIRPG SIRT5 SIT1 SKI SLAMF1 SLAMF7 SLC12A2 SLC16A12 SLC16A5 SLC17A9 SLC18B1 SLC1A1 SLC1A3 SLC1A5 SLC25A17 SLC25A23 SLC25A39 SLC25A4 SLC25A43 SLC26A2 SLC27A3 SLC27A5 SLC2A10 SLC2A12 SLC30A2 SLC30A4 SLC33A1 SLC35E1 SLC35E4 SLC35G5 SLC37A1 SLC37A2 SLC37A3 SLC38A11 SLC38A6 SLC39A13 SLC39A8 SLC43A2 SLC44A3 SLC45A3 SLC49A4 SLC4A5 SLC5A1 SLC5A6 SLC5A9 SLC60A1 SLC6A13 SLC71A1 SLC7A5 SLFNL1 SLIT2 SLITRK6 SMAD5 SMAD7 SMARCB1 SMARCC1 SMARCC2 SMC1A SMOC2 SMPD4 SMPDL3A SMR3A SNAI3 SNAP25 SNAPC2 SNRNP25 SNRNP35 SNX15 SNX19 SNX21 SNX24 SNX7 SOAT1 SOD1 SON SORT1 SOSTDC1 SOWAHC SOX7 SPACA4 SPAG4 SPATA13 SPCS3 SPECC1L SPIB SPINT2 SPNS3 SPOCK2 SPON1 SPOP SPRED2 SPRING1 SPRYD7 SPSB4 SPTAN1 SPTBN1 SRGAP2 SRGN SRM SRPRA SRPRB SRPX2 SSBP2 SSBP4 SSR2 SSR4 ST6GALNAC2 ST6GALNAC3 ST6GALNAC5 ST7 STAB1 STAMBP STAP1 STARD13 STARD3NL STARD5 STARD7 STARD8 STEAP1 STEAP2 STK26 STOML2 STOX2 STPG1 STRIP1 STX2 STX3 STXBP1 STXBP6 SUGP2 SULF1 SULF2 SULT1A2 SULT1C4 SULT2B1 SUMF1 SUN1 SUSD2 SUSD3 SV2B SYCP2L SYK SYNC SYNE1 SYNE2 SYNGR1 SYNGR4 SYNJ2BP SYNPO2L SYT13 SYT17 TACC1 TACC2 TACSTD2 TAF10 TAF11 TAF12 TAF1C TAF5L TAGLN2 TANC1 TAOK1 TAOK2 TAPT1 TAX1BP3 TBC1D10B TBC1D2 TBC1D20 TBX2 TBXAS1 TCAF1 TCAP TCF20 TCP11L2 TDP1 TDRD7 TEAD1 TECPR1 TENT5B TES TGFB2 TGFBR2 TGFBR3 THADA THBS2 THSD4 TIMM22 TIMM8A TIMP1 TIMP3 TIMP4 TINF2 TIPE2 TJP2 TLE2 TLE5 TLK2 TLR1 TLR10 TLR9 TM9SF3 TMBIM4 TMC6 TMCC1 TMEM100 TMEM106C TMEM125 TMEM127 TMEM138 TMEM139 TMEM141 TMEM150C TMEM151A TMEM167A TMEM176A TMEM176B TMEM182 TMEM184B TMEM204 TMEM245 TMEM38B TMEM43 TMEM44 TMEM45A TMEM47 TMEM59L TMEM64 TMEM71 TMEM74B TMEM86A TMEM87A TMEM9B TMOD3 TMPRSS2 TMSB10 TMSB15A TMSB4Y TNFAIP1 TNFAIP8 TNFRSF10C TNFRSF13B TNFRSF17 TNFRSF18 TNFRSF1B TNFSF13B TNFSF9 TNN TNNC1 TNNI3 TNPO3 TNS1 TNS3 TOM1L2 TOX2 TOX4 TP53BP2 TPCN1 TPGS2 TPP1 TPPP TPPP3 TPSD1 TRAF3IP3 TRAK1 TREM2 TREML2 TRIM24 TRIM27 TRIM35 TRIM5 TRIM59 TRIR TRNP1 TRPC3 TRPV1 TSC22D1 TSC22D3 TSG101 TSPAN12 TSPAN13 TSPAN18 TSPAN2 TSPOAP1 TSPYL5 TTC19 TTC39C TTL TTLL7 TTN TTYH3 TUBB3 TUBB6 TUFT1 TULP3 TWSG1 TXNL4A TYROBP UBAP2 UBB UBC UBE2D1 UBE2J1 UBL3 UBR7 UBTD1 UBXN10 UCHL3 UCK2 UGP2 UIMC1 UNC13B UNC5A UPK1B USP13 USP39 USP43 USP44 USP54 UTRN UXS1 UXT VAPB VAV1 VCAM1 VEGFA VEPH1 VEZF1 VEZT VGLL1 VIPR1 VIPR2 VMP1 VNN1 VNN2 VPREB3 VPS37B VSIG2 VSNL1 VWA7 VWCE WASF2 WDR12 WDR13 WDR70 WDR73 WDR91 WDSUB1 WDTC1 WFDC3 WFIKKN1 WFS1 WIPI2 WNT10A WNT6 WNT7A WRNIP1 WWC1 WWC2 WWC3 WWP2 XKR6 XYLT2 YAP1 YIPF2 YPEL1 ZBED2 ZBED3 ZBP1 ZBTB17 ZBTB32 ZBTB37 ZBTB38 ZBTB45 ZBTB5 ZBTB8A ZC2HC1C ZC3H14 ZC3H4 ZC3H7A ZC4H2 ZCCHC24 ZDHHC11 ZDHHC14 ZDHHC18 ZDHHC23 ZFAND5 ZFYVE27 ZFYVE9 ZMYND11 ZNF106 ZNF135 ZNF200 ZNF205 ZNF211 ZNF219 ZNF23 ZNF235 ZNF267 ZNF3 ZNF304 ZNF326 ZNF362 ZNF365 ZNF366 ZNF395 ZNF425 ZNF426 ZNF454 ZNF462 ZNF471 ZNF500 ZNF526 ZNF544 ZNF581 ZNF608 ZNF609 ZNF629 ZNF644 ZNF653 ZNF689 ZNF7 ZNF771 ZNRF1 ZPR1 ZSCAN18 ZSWIM3 ZXDC
Column: 41598_2020_60228_MOESM2_ESM.xlsx-DEG_GSE47460-gene_symbol
Caption: Starting from **1**  Supplementary Table 1

Genes (145): ABHD6 ACBD4 ACTL6B ADAMTSL3 ADRB2 AFAP1L1 AGER AP4M1 ARHGEF3 ARIH1 ATP6V0B ATP8B4 BID BMP6 BNC1 BRD2 BTC C1orf115 C6orf136 CACNA2D3 CCDC28A CCR7 CD164 CFB CHRM3 COL10A1 COL11A2 COMTD1 COQ9 CPNE2 CPSF4 CWC25 CYP3A5 CYP3A7 DDAH2 DENND6A DGCR2 DMAP1 DRAM2 E2F3 EFCC1 EML2 EMP2 ERBB2 ERI1 F13A1 FAM107A FAM131C FBXO7 FGF7 FSTL4 GREM2 GYPE HLA-DMB HLA-E HLA-F HNF1B HSPA4 ITPR3 KCND3 KCTD4 KIDINS220 KIFC3 KLC3 KLHL27 LEAP2 LFNG LTB MBOAT2 MCTP1 MDC1 MED1 MED13L MFAP2 MGLL MTARC2 MYO9A MYOZ3 NANS NDRG4 NDST1 NMT1 NOTCH4 NPNT NR1D1 NTN4 NUS1 P4HA2 PADI2 PAPPA PDE6A PGAP3 PHACTR2 PKDCC PLLP PNMT POU5F1 PPFIBP1 PPIF PROSER2 PRRT1 PSMD3 RAB17 RANBP17 RBM22 RBMS3 RCN2 RING1 RUNX1 SESN1 SFTA2 SH3GL3 SLC1A1 SLC1A5 SLC26A2 SLC49A4 SLC5A1 SON SPSB4 TAOK1 TBC1D2 TCAP TEAD1 TGFB2 TGFBR2 THADA THSD4 TIMP3 TIMP4 TNFRSF17 TNS1 TSC22D1 TTYH3 TWSG1 UBR7 USP44 VEZT VWA7 WDR73 ZBTB38 ZC3H7A ZCCHC24 ZNF3 ZNF366 ZNRF1
Column: 41598_2020_60228_MOESM2_ESM.xlsx-GWAS_DEG_GSE47460-gene_symbol
Caption: Starting from **1**  Supplementary Table 1

Genes (611): A1CF AATF ABCA5 ABHD13 ACE ACOT2 ACOT7 ACTA1 ACTC1 ADAM28 ADGRG5 ADRA2A ADSL AEBP1 AGRN AIFM2 AIMP1 AKAP9 ALDH18A1 ALG13 ALPK2 AMY1A ANKMY1 ANKRD26 ANKRD28 ANP32A ANXA7 AP1AR AP1S3 APOE ARAP2 ARB2A ARF6 ARFGEF2 ARHGAP11B ARL13B ARL6 ARL6IP1 ARMCX2 ASB13 ATAD3C ATIC ATP1B2 B3GNT5 B4GALT6 BCAS2 BCAT1 BCHE BCL11A BCL2 BCL2L11 BET1L BHLHE22 BLK BLTP3B BOD1L1 C1D C1orf56 C5orf46 C6orf62 C8orf48 C9orf78 CA3 CALM3 CAMK1G CAND2 CAPZA1 CARD16 CARMIL2 CASQ2 CBLL1 CBY1 CCDC50 CCDC82 CCL19 CCN5 CCNG1 CD101 CD19 CD24 CD3D CD3G CD5 CD79A CD8A CEP126 CFAP418 CGN CHAMP1 CHML CHN2 CHPF2 CILP CIMAP1C CIT CKMT2 CLDN10 CLK1 CLOCK CLPX CLTRN CMKLR1 CNEP1R1 CNTNAP2 CNTNAP5 COG5 COL10A1 COPB1 COX10 COX5A CPEB3 CPNE5 CR2 CRACR2B CREB5 CREM CRTC3 CSTF2 CTAGE6 CTCF CTCFL CTNNB1 CTSB CTSK CXCL12 CXCR5 CXXC5 CYB561A3 CYB5R1 CYFIP2 CYP1B1 DACH1 DAP3 DAPL1 DARS1 DBNDD1 DCAF4 DCTN6 DDX10 DDX49 DENND2A DENND2D DENND6B DHRS9 DLG2 DNAJC2 DNAJC25-GNG10 DNTTIP2 DPH7 DPP6 DPPA2 DPYS DROSHA DTX1 DUSP26 DUSP28 DUSP6 DVL2 DYNC1LI1 DYNLT3 E2F6 EAF2 EAPP EDARADD EDEM3 EDN1 EDNRB EFHD1 EIF1AD EIF2S3 EIF3D EIF3E EIF4ENIF1 EIPR1 ELL3 ELMO1 ELOVL7 ELP3 EMILIN1 EMP2 ENSA ENTREP1 EPC1 EPHB1 EPRS1 ERI1 ERI2 ERP29 ESM1 ESPNL EXOC8 EXOSC6 EXOSC7 EYA3 EYA4 FAH FAM20C FAM222B FAM241A FAM81A FBXL5 FBXO31 FBXO32 FBXO5 FCGR2B FCGR3A FCMR FCRL2 FCRL3 FCRLA FCRLB FDCSP FEM1B FGG FLRT3 FOXH1 FRY FRZB GAD1 GAS2 GEMIN5 GFI1 GFRA1 GFRA2 GGNBP2 GGT5 GJA4 GNB3 GNB5 GOLGA8A GORASP2 GRAMD2A GRIK1 GSC GSDME GTF2F2 GTF2H2 GTF3A GYG1 GYPE GZMK HACD4 HADH HAGHL HCCS HEATR5A HEBP1 HELQ HINT3 HLA-DQA2 HNRNPDL HNRNPH2 HNRNPH3 HOMER1 HS3ST2 HSD11B1 HSD17B14 HSP90AA1 HTR2B HYLS1 ICAM4 ICAM5 ICOS IGLL1 IKBIP IL1RAPL1 ILDR2 INSR INTS12 IRAG1 IRAK4 IRX6 ITGA5 ITGA7 JDP2 KANK1 KAZALD1 KCNK12 KCNMA1 KDM4B KERA KIAA0408 KIFBP KLK10 KRT17 KRT27 KRT4 LAS1L LIMS1 LIN54 LIPA LIX1L LMTK2 LPIN2 LRRC39 LRRC40 LRRCC1 LTV1 LY75 LY9 LYPLA1 LYSMD3 MAGEE1 MANF MAP9 MED21 MEPE MFGE8 MINK1 MLLT10 MMGT1 MMP9 MMRN2 MOAP1 MPHOSPH6 MRAP MRAP2 MRPL47 MRPS27 MRPS30 MRPS6 MS4A1 MTFR1L MTHFD2L MUC16 MUSTN1 MYADM MYH3 MYNN NASP NAV3 NBEAL1 NCR3 NDUFA5 NECTIN3 NEK6 NHLRC2 NIPSNAP3A NOP53 NPL NRP2 NSD3 NUDT12 NUDT21 NXNL1 OAS3 OR56B1 OR8J3 OSBP P2RY14 PABIR3 PALB2 PALM2AKAP2 PAQR8 PARP1 PARP15 PARP16 PCDHB15 PDCD2L PDE3B PDE4DIP PDE6A PDLIM1 PEX3 PEX5L PGAM4 PGBD3 PGGT1B PI4K2B PIP4P1 PIR PITX1 PLA2G4A PLA2G7 PLAA PLAGL1 PLIN5 PNRC2 POLR3B POLR3G POT1 POTEE POTEM POU2AF1 PPARGC1A PPAT PPIB PPIL3 PPP1R15B PPP3CB PRDM7 PRPF38B PRPH PRPS1L1 PRUNE2 PSD4 PSG9 PSMB1 PSMC2 PSMC6 PTDSS1 PTGDS PTGES2 PTGIS PTGR2 PTPRCAP PVRIG PYGM PYHIN1 RAB33A RAD50 RAG1 RAMP1 RANBP6 RANBP9 RANGRF RAP1B RAPGEF6 RARRES1 RASD2 RASGEF1B RASSF2 RBM3 RBM33 RBM45 RBMS1 REM2 REXO2 RFX2 RNF213 RNF214 ROBO2 RPL18A RPP25 RPRD1A RPRD2 RPRML RPUSD1 RTKN RTN4IP1 RUMY1 RUMY4 S100A10 S100A11 SAP130 SAPCD2 SCIN SCN4B SDAD1 SDF2L1 SELENOM SELENOT SELL SEMA3C SEMA4D SENP6 SERPINE2 SETD1A SETMAR SGMS2 SH2D4B SH3PXD2B SKI SKP2 SLAMF1 SLAMF6 SLC12A2 SLC16A5 SLC18B1 SLC19A1 SLC1A3 SLC25A12 SLC25A33 SLC26A2 SLC29A3 SLC2A14 SLC30A5 SLC45A2 SLC46A3 SLC4A4 SLC5A1 SLC71A1 SLITRK2 SLMAP SLX1B SMAD5 SMARCAL1 SMARCC1 SMC5 SMDT1 SMN1 SMOC2 SMURF2 SNRPE SNX14 SNX29 SOCS4 SOX21 SPATA31H1 SPCS2 SPN SPP1 SRP19 SRPX2 SRSF3 SSR4 STEAP2 STX17 STX7 SUCO SUGCT SULT1A1 SUMO1 SV2B SYF2 SYNPO2 SYPL2 SZRD1 TAF3 TAF9 TAGLN2 TAMM41 TANK TARP TARS3 TBC1D15 TDRD3 TEDC1 TEX2 TFPI TFPI2 TGM2 THAP12 THBS2 TIMM9 TIMP4 TLR10 TM4SF19 TMA16 TMC8 TMEM117 TMEM138 TMEM176B TMEM65 TMEM67 TMEM74B TNFRSF13B TNFRSF17 TNFSF18 TNNI3K TOPORS TOX3 TPPP3 TPRKB TRABD2A TRAF3IP3 TRIP11 TRMT11 TRMT6 TRPM7 TSKU TSN TSNAX TSPYL1 TTC27 TUBA3D TUBA3E TUFM TUSC3 UBASH3B UBE2L3 UBOX5 UBXN4 UGP2 UNC13B UNC5A USO1 USP48 VEGFA VEGFD VEZT VPREB3 VSNL1 WDR12 WDR44 XPO1 XRCC4 YIPF4 YPEL5 ZBTB7B ZCCHC10 ZFP37 ZHX2 ZNF101 ZNF124 ZNF14 ZNF143 ZNF207 ZNF222 ZNF445 ZNF507 ZNF583 ZNF597 ZNF669 ZNF721 ZNF74 ZNF790 ZNF830 ZNG1A ZNHIT6 ZNRF2
Column: 41598_2020_60228_MOESM2_ESM.xlsx-DEG_GSE76925-gene
Caption: Starting from **1**  Supplementary Table 1

Genes (5): CFB E2F3 FGF7 KCND3 PAPPA
Column: 41598_2020_60228_MOESM6_ESM.xlsx-GWAS_nn_pos_switch_GSE47460-STEAP1
Caption: are highly correlated and anti-correlated with 24 and 36 GWAS genes, respectively (Supplementary Table **5**)  Supplementary Table 5

Genes (5): CCR7 CFB E2F3 LTB TTYH3
Column: 41598_2020_60228_MOESM6_ESM.xlsx-GWAS_nn_pos_switch_GSE47460-FBXO41
Caption: are highly correlated and anti-correlated with 24 and 36 GWAS genes, respectively (Supplementary Table **5**)  Supplementary Table 5

Paper: PMC7042269 (part 2 of 3)
